Paper: PMC10243302
Gene lists read by software from the paper's tables and supplementary files (Rummagene). Names were converted to human gene symbols, whatever the organism studied; row order is not kept.

Column: v1.xml-Table_1-Gene
Genes (8): ATM BRCA1 BRCA2 CDKN2A PALB2 PRSS1 STK11 TP53
